Gene lists read by software from the paper's tables and supplementary files (Rummagene). Names were converted to human gene symbols, whatever the organism studied; row order is not kept.

Genes (7): SOD2, CAV1, SLC16A1, XDH, NAGS, CYP27B1, SERPINE1
Column: v1.xml-Table_1-Protein

Paper: PMC13747446
